Paper: PMC10235089
Gene lists read by software from the paper's tables and supplementary files (Rummagene). Names were converted to human gene symbols, whatever the organism studied; row order is not kept.

Column: 41698_2023_403_MOESM1_ESM.pdf-25-ad_vs_scc
Caption: CD20+ using the sequential multiplexed immunofluorescence protocol (See an example in the Supplementary fig. **1(A)**  Supplementary Material
Genes (6): C2 C3 C4A C5 C6 C7
